Source: Rummagene, which extracts columns of genes from supplementary tables. Genes are given as human symbols even where the study used another organism, and not in the table's order.

Genes (1756): CYP26A1 HTR5A ST8SIA1 DYSF RING1 IL17RD ADRA2A BAIAP3 CFAP65 LAMC3 ADGRL1 NLGN1 FRMD6 VWCE CDH23 AARS2 GBX1 VAX1 HAP1 KCNK12 SLC16A7 NEIL1 FNDC10 DLX5 FOXB1 EMX1 TJP3 TSLP FOXQ1 DNASE1L2 MAL2 SPON2 COL2A1 PREX1 SULT4A1 IL20RA HCN4 SMIM24 FMOD TTN FAM13C CDH1 GLB1L3 BCL11B DUSP9 RIMS1 SHE GAL3ST4 ASIC3 CDKN1C NKX1-2 BCL2 OPRD1 TLL1 MCOLN2 PKP2 HAS2 BLVRB TNXB ADRA1A SLIT3 CBX2 TMEM151A PDGFA MCF2L2 HTR7 TMEM229A MTUS1 NBPF20 SEPTIN5 ZBTB7C NFIX ESX1 GNA14 ECE2 SLC6A5 ADRA1D ZNF703 SYT14 PHF24 KCNF1 SEMA6C SHANK3 NRP2 TRPC3 DTX4 ANK3 ZNF608 ADAMTS16 TEKT3 AMPH FOXP2 ANKRD27 RASGEF1B DPYSL5 WRAP73 ITIH5 MEX3D ZNF423 EPHB1 IGF2BP1 FEZF2 DUOX2 MGAT3 SLC4A8 KCTD16 SERTAD4 PRDM13 HOXA13 CTNND2 SLC16A11 PTPRZ1 OR8B8 FEZF1 EGR4 NOL4 PDE4A HMCN1 SPRN VWA2 FXYD6-FXYD2 MS4A15 RELN PDE2A CRIP2 GCGR LHX3 FRAT1 NR2F1 PDIA2 GJB6 CREB5 BMI1 MAST4 BSN COL14A1 AXIN2 PKDCC HR ATP6V0A2 OR4D1 DLL1 SLC8A2 SHISA3 ABHD12B CADM3 TM6SF1 PTPRM EGFL6 BARX1 SLC35D3 SRP68 CMPK2 EGR3 NKX1-1 ONECUT3 CPEB3 ZACN SARM1 HBQ1 GP1BB GGTA1 SCGB3A1 RSPO3 PDZD2 ANKS1B TSPOAP1 BHLHE23 UST CCDC40 FGF11 MPPED1 AMN KIF1A ARHGEF6 FIBCD1 FAM184B NKX3-2 MAPK4 RCSD1 POU2F3 THBS4 NKX6-2 GPR101 ZBTB16 MYOCD TNFRSF18 CDH22 CD38 WNT5A FGF9 LRRC43 RASL10A MUC17 PPP1R14C SCNN1G BTNL9 DLGAP3 GUCY1A1 SPSB4 IGLON5 SNX31 ALKAL1 ARHGAP20 ARHGAP9 NDRG2 PAX2 LMNTD2 ENTPD2 SPNS2 MAPRE2 GSC2 BSPRY ADAMTS10 HBM ZDHHC22 REEP1 RYR1 PLAC9 RSPO4 HMCN2 MSX2 LHX4 PBX1 FLT3 RPH3A CLDN5 ABCG1 HUNK SHC3 NR3C2 HOXD11 SORCS2 LMTK1 C1QTNF12 RETREG1 NKD2 TTLL9 PCSK5 JHY PGR SFRP5 CACNG7 SND1 RFX4 SLC22A23 DEUP1 VIPR2 GNAO1 CHRM4 EPAS1 PLCG2 PIK3CD WNT3A CYP26B1 CILP2 ELOVL7 TRPM3 PCSK9 TTC39A TBC1D16 GALNT9 HEY1 TMEM150C TEDC1 CPZ TNFRSF13C YIF1A IQUB TRABD2B IRF8 WRAP53 CBX8 SLC30A3 CHN2 CDC42EP5 HTRA4 MECOM B4GALNT2 CITED1 RGS9BP THPO SSTR5 PRDM1 ELAPOR1 ALX4 ATG9B SYMPK CACNG2 MINAR1 RORA TNR LYPD1 DNAJC22 EBF2 LKAAEAR1 CFAP92 BAMBI GSX1 PAX5 KCNT1 PELI2 SPATC1 CFAP74 SST COL8A1 MLXIPL SLC37A2 CHRNB2 LHX6 KLRG2 RBFOX3 ID4 CATSPERZ NRIP3 EVX1 KREMEN2 CEBPA SLC7A2 EPOP TRH C2CD4A MACF1 BEGAIN AGAP2 PAQR4 LRRC10B SV2B ISL2 KCNS2 FLI1 NOG BAALC EPHB3 CCM2L NOTO FXYD6 FOXL2NB PLEKHG1 POU3F1 EPO SEMA6A POU3F2 FOXB2 PNMT PRDM12 SNTB1 KCNB2 MLLT6 TMEM121B ADGRV1 EPB41L4A SSTR2 KCNH3 PHYHIPL NKAIN2 B3GAT1 AMH SAMD14 CACNA1C VAV3 PDE8B LRRC4 MEGF11 TIPE3 ST8SIA4 BRSK2 PTPRN2 NPAS1 GALR3 ROR2 SDK1 HRK IRX5 GJA1 SULF2 CCND2 SYT6 TSPEAR DLG3 KANK3 DRC5 CACNA2D3 NHSL2 DOK7 PYCARD TMEM200A PRMT8 NKAIN3 SDC2 NELL2 PCBP3 C2CD4D BEAN1 PPP1R17 ZMYND15 SLFN11 MATK KIF21B PYY ANKRD34B CCDC78 HPSE2 SLC9A3 GABRD PLCXD3 CGNL1 PLD4 ITPKA CRABP1 MDGA1 HTRA1 SH2B2 KCNJ10 BICDL2 DBX2 PRLR C1QTNF8 CALY IRF4 SH2D3C ERICH5 ADM GRIN2D APBB1IP NTNG2 RAI2 ISLR2 GREM1 AP1M2 EBF1 HCK DUSP8 TMEM74B FOXF1 FSCN2 GATD3 DISP3 SOX18 PRKG1 TPPP PHF21B KCNQ2 FBLN5 TMEM181 CYB5R2 SLC26A5 APCDD1 NIPAL4 FOXN4 C1QTNF5 PROKR2 CXCL16 ZNF831 CDK4 GDA SEPTIN4 RNF144A HSPA12A FGFR3 SGPP2 WTIP PRDM16 TMEM200C AQP5 KCNK10 HTR1F FMN2 WNT10B RAP1GAP2 TEX22 GAMT DOCK8 CD40 GCKR CHRM1 COL11A2 GATA6 TINCR NKAIN4 TRPV4 ARHGEF1 DSCAML1 CPLX2 CHRNA3 RSF1 NTN4 SHOX2 GPR27 CIITA NEUROD1 C19orf25 CLDN7 TLL2 NKX2-5 LMX1B ATOH8 IKZF3 MUC5AC NUBPL HMGA2 SCUBE2 NAV2 LELP1 OTOP2 PTPRU BEND4 TESC EGLN3 EPPK1 TUBB2B SPON1 JSRP1 CHSY3 QRFP NTRK1 ZFPM1 COL5A3 SLC6A1 RASD2 OLIG3 PRDM6 IL13 LHX5 FGF18 TENM3 SIDT1 NFATC2 MBNL3 HMX3 MMP24 RTN4RL1 ZBTB7A CRACDL YJEFN3 CLEC2L ACAN PEX5L SOX7 CHST8 SOWAHA BNC2 POMC PLAG1 MME PSD2 FLT1 LOX OTUD7A ESPN SNCB CA4 ICOSLG RPL38 ITGA11 TAL1 RTBDN LIPG SLC32A1 FAM20C PLPP4 CLDN10 CACNA1D LGR6 OR6M1 RASSF5 EMX2 PLA2G7 SBK1 HES3 GFY OBSCN DUOXA2 MYO5B CCDC177 WDR86 ZDHHC11 STAC3 ZFHX4 RGMA PMP22 TMEM170B ANKRD24 KLK4 KCNQ3 SOX8 HHIPL1 TMEM171 LHX8 PLXNC1 HOXA11 SYT3 RRAGD CPVL JPH1 KALRN POU4F1 IDUA SNED1 CACNA2D2 RTN1 LYL1 NKD1 ADAMTS9 HOXB8 ADAMTS8 KIFC2 OSBPL1A TMEM229B PLEKHA2 BMP3 CXCR4 SCN4B SLIT1 TAMALIN KCNA3 CFAP77 RFTN1 ASCL4 PLK5 TTC9B NCKAP5 ANO1 ANKRD65 CELSR1 APC2 PNPLA5 CDK5R2 MMP25 STAT5A AGXT2 GATA5 TRIB2 GDF6 SAMD11 NR5A1 PIP5K1B LINGO3 ERG FST RSPO1 ATP1A3 MAGI2 COXFA4L2 L1CAM NEUROD2 HTR6 SSBP2 CACNA1A AFF3 FDXR CDX2 MMP16 SCN3B L3MBTL4 HPCA WNT7A KCNH2 GPM6B PANK4 GLIS1 P2RX2 SCTR B3GNT7 SKOR1 IGF1R SLC6A4 RPS6KA2 FRMD4A BOC PDZRN4 HOXC8 WNT9B FOXJ1 SATB1 ABLIM1 KCNH4 TRPC6 MAML3 ATP2C2 EGFLAM GLDN SPATA18 TDRD10 ACHE NRCAM SGCZ CARMIL2 PDE4DIP ARC BMP6 PDGFRA PRKG2 DTX1 ATP2B2 LRP4 CACNA1H ALOX5 C2orf72 SYNE1 KCNK17 IKZF1 INHBB FAM162B ST6GALNAC2 UNC13A GALR2 FSTL1 FGFR2 FIGLA LSP1 FAM78A C3orf80 DRD2 MC5R RORB NEUROD4 MADCAM1 NPTX1 IRX4 SP9 RRAD EFHD1 AIF1L KCNN3 NTN1 DSP NPAS2 ATP6V1C2 FAM107B SLC22A31 RGS19 DGKZ SBSPON DUSP26 PDE3A CHD5 TNFRSF1B TFCP2L1 NEUROG3 CCNP SLC8A3 DLX1 RARB MAN1C1 TCF4 KLHDC8A SHISA8 PTPRB EFNB2 CYP2E1 NEURL1 NLRP1 KLHL35 CEP290 TCF20 NDRG4 FOXA3 C1QTNF4 NEUROD6 MFRP CUX2 LRRC71 AHRR HIVEP3 GMDS GDAP1L1 MDGA2 ALX3 MCTP1 ARMH4 MARCHF9 CLIC6 FNDC1 CHGB CHMP6 NPFFR1 BNC1 ACVR1C PLXNA2 TAFA4 SPOCK2 NPAS3 GASK1A SLC30A2 GBX2 THRB KCNJ2 SNCAIP COL4A1 KDELR1 YPEL4 CYP24A1 DOC2B KL SPRR2F IHH KISS1R NPTXR SMAD6 FOXI2 C19orf73 MYB KIT NPPC SLC1A6 USH1G RAMP2 SEZ6L PAQR5 ATF3 BAHD1 KCNC3 ADAP1 SH3GL2 HSD11B2 PTH2 TMEM130 OSR2 SLC47A1 C2CD4B RTN2 RNF180 GRID1 TJP1 MLPH CECR2 KIAA1217 ZFPM2 TOX3 COMMD3-BMI1 HOXD13 KCNQ1 TMEM233 PARM1 DUSP4 FNDC5 VSNL1 RAB11FIP4 NOL4L CCDC61 COL26A1 VGLL2 PTCHD1 KCNK16 PRTN3 CRHR1 RAB39A S1PR1 SLC43A1 PRIMA1 JAKMIP3 NKX2-2 GRM1 ADAMTS19 SYT2 RFLNA BUB3 OVOL1 CYS1 SHH GATA3 ADCYAP1R1 ONECUT1 ERC2 IL7 DOCK1 SNAI3 DACT1 TMEM179 PEBP4 HES5 COL19A1 PAX4 CAMK2N2 PPP1R16A FOXO6 NEFL PYGM LRRC32 TMEFF2 LMF1 ABO SOHLH1 TMEM121 N4BP3 SLC15A1 LRP2 CABP1 PTPN5 PRUNE2 ATL1 NEUROG2 CACNA2D1 GPR158 KLHL29 SLC25A53 VWA5B2 LCN10 LINGO1 GSC ST14 EIF4E1B C6 TNFRSF19 PRR5L PROC ZNF365 HS3ST6 BLACAT1 SUSD4 PTH1R PPARGC1A BSX CXCL14 CBX4 CPAMD8 KLF9 NPHS1 RIPK4 KCNK1 TMEM98 ZFR2 ACADL ACOXL UTS2R PSD ENDOV BMP2 GOLGA7B C1QTNF2 SCN1B PGCKA1 TC2N TBX21 CTTNBP2 UBE2QL1 ONECUT2 PKNOX2 GPX7 CACNA1E SPATC1L PTP4A3 TENM2 MARVELD3 ADGRA2 OLIG2 TMEM220 KREMEN1 PPM1N PPFIA3 ZCCHC18 GALNT12 CFAP73 FAM120B ENG SLC16A9 ZEB2 NFKBIE SMOC1 CIMIP2C RAX CDC50B UNCX EDARADD MAPK11 SYK BMP4 VENTX MROH5 ACSS1 GFPT2 QRFPR HPGD C1QTNF1 NID1 CEMIP RNF39 IGDCC3 GALNT14 DACT3 POP5 CREG2 DLL4 ROBO3 MUC12 NRN1 WNT9A DPF1 HYDIN AVPR1B LYPD6B IGF2BP3 LMO1 VSTM4 KCNK3 LRRN4 RAP1GAP MAP6 KCNK13 B3GNT4 NPAS4 SHISAL2A ADCY8 PTGER3 IGFBP2 OTOP3 PLCL1 HTR1B ADAMTS14 PITX2 CNNM1 PCDH1 DGKK ADRA2C SLC16A12 BCAT1 SVEP1 FGF12 ALKAL2 DGKI ISM2 ZNF804B EFNA3 MAEL SIM2 NBPF9 MYRIP NPTX2 GSPT2 PLEKHO1 PROKR1 MMP28 SLC45A2 GRIK3 NOS1 POU4F3 RALGAPA1 ENTREP2 LGI3 JAM2 NOTCH3 NGEF AHSP ITGB8 CFAP276 FOXF2 CALCR HIC1 CACNB2 TXNIP ACKR3 GUCY1A2 SERPINE2 SCARA3 XKR6 PTGR3 KCNG1 SDK2 YBEY PAX6 COMP PROM1 MAP7 MTUS2 KCNIP1 MCC BCL11A ADGRB1 KCNH7 DCDC2 CNR1 PDE4D IGSF11 C11orf96 ACKR1 TGFBR3L CATSPERG MRAP2 SOWAHB PLXDC1 INS-IGF2 RUNX2 FGF19 TSHZ1 SPATA31F3 CRYBA2 FOXH1 PHACTR1 ZIC2 CTXND1 OVOL2 SLC6A11 ESRRG RAB37 LRRC26 ISM1 KCNJ5 HRH3 SIGLEC15 BHLHE41 BARX2 OLFM2 ABLIM2 PRSS56 CCKBR INSRR RASSF10 SP6 CDYL2 CR2 FBRSL1 NRG1 TBC1D1 CNPY1 EML6 KCTD1 P3H3 GALNT6 SOST FNDC4 PVALEF CFAP46 GRHL2 PAPLN RASAL3 FGF20 CYP4F22 GALNT16 SEC31B AK5 PLEKHD1 SLC7A10 HAPLN2 SHISA7 NALF2 TMEM178B GADL1 LBH GXYLT2 PLXND1 C3orf70 HMX2 IGFBP3 SCUBE3 CELF4 FBN1 ADGRA1 EGR2 PALM2AKAP2 TPBGL NTSR1 CACNG4 GRM8 SOX2 RET SOX3 OR6X1 KIF26A GADD45G MUC1 FAM110C NOTUM KCND3 CCNA1 HOXC11 PGGHG CACNA1G TAC1 GRIN3B PGBD5 SRRM3 ATP2A3 CRIP1 CABP7 DAB2 AMER2 HS6ST3 WNT11 PHACTR3 SLC1A3 CARNS1 TRIM36 GNG13 GSX2 JAKMIP1 DHH CAMK4 FOXC1 RUNX1T1 CBFA2T3 LGI2 TCHH FXYD7 FOXL2 CHAT INSM1 HDAC9 ATRNL1 GJB2 GIPC3 COL25A1 B3GAT2 WSCD1 WNT16 GPR149 PCP4L1 FOXP1 DUSP15 TMEM102 SLC25A48 MAN1A1 SOX5 SLC6A20 SKOR2 NPNT BACH2 COL9A3 CNTN2 PODXL SACK1B TEKT1 CHRD GRID2 ARX RBP4 TBR1 CD1D RAB3C SCARF2 COL15A1 OGDHL CPLX1 NRG2 KAZN TP53INP1 HAGHL MAST1 NRXN2 CHRDL2 ASIC4 COL4A2 GDF7 PLXNA4 SYPL2 CRLF1 BMP7 EMILIN3 NOTCH1 CDHR1 ZNF467 TP73 GFRA2 GATA4 CRB2 TLE3 TMED3 CYP4X1 WIPF3 MAFA ISOC2 ZNF469 NEUROG1 CACNB4 RIC3 DBX1 RASGRP2 SIGIRR FAM131B BARHL1 CACNA1B WIF1 KLF15 NSG1 ABR LAD1 IGFBP1 FADS6 HCN2 SLC26A4 PAX7 GPR153 DLX3 IRX3 C1orf87 FOXA2 PAX9 EFNB3 ATCAY LDLRAD4 VSX1 LBX2 SLC18A3 MT3 EFCC1 WSCD2 TMEM178A TET1 FGF8 TRPS1 FAM43A RGS6 CLIC5 MPP2 UNC5B FOXI3 HMX1 ARK2C IL17D ANO2 PPP1R13L GLI3 GRIK5 SLC10A4 NREP RTN4RL2 VSTM2A SYNDIG1L CHL1 FLT4 DNER NXPH4 MACROD1 NHLH2 SH3PXD2A CA7 SNAPC2 CLSTN2 CYP19A1 FEV LTBP4 ERFE FBXL16 WNT3 ESRP1 BMPR1B FEZ1 RAMP1 KRT77 TLX1 NCALD FAM181B GAS1 CCDC185 SLC24A4 SRD5A2 ALOX12B LHX9 LRP3 RCAN2 INSM2 NGFR DNAH10 FAM3B XKR7 CCDC183 CAPSL TTYH1 CCDC85A PTCH1 CADPS ARNT2 KCNN1 SLC60A1 MYH11 DIRAS1 EPN3 LAMB1 ADARB2 MEIS3 MYOD1 EXOC3L2 GATM EBF3 OPRL1 ETV7 PRKCH SACK1F NPW KCNJ9 HAAO NOVA2 HIF3A SLC30A8 PPP1R16B EPHA8 CNIH3 ADAM33 LINC02210-CRHR1 GPR12 KCNB1 PDE1B RASGEF1A SMTNL2 ANKRD34C ADAMTS7 SP8 SHISAL2B LGR5 XKR5 LHX2 COL9A2 NBPF10 ILDR2 SOX14 PRR35 KCNK2 DEGS2 NID2 FBN3 RDH8 TRPM2 CYP27B1 PAPPA TTLL11 LPL ZNF853 C1QL3 TMEM74 RGCC GPC2 FRMPD1 ZAR1 GLP1R HELT ESRRB PRRX2 CACNA2D4 SAMD3 FGF14 GLI4 KCNK4 FLRT2 VAX2 NDUFS7 LEF1 COL8A2 CHCHD7 SRCIN1 KCNK6 DMRTA2 GRIN1 DAB2IP WNT1 RYR3 LOC728392 EN2 DMRT3 HTRA3 RGS7BP LIN28A CADM4 SELENOV LTK RNF220 TMEM151B SLC17A7 TRIM71 FGF3 ADCY5 PAX3 ADCYAP1 RSRC1 HES2 HGF ANKRD63 EVX2 AMZ1 SCUBE1 RNF128 STXBP5L GJD2 EIF4E3 DPF3 SLC40A1 SCRT2 RCOR2 CHST1 ARID3C OVCH2 NPR3 WNT2 SEMA3F RNF182 FGR TLX2 GRM4 LRRC4B CD8A RPRML CDK6 C17orf58 ACE PEAR1 DTNA GALNT3 FAM163A B4GALNT4 ATP8A1 DPYSL4 CXXC4 MSI1 KCNA2 SLC34A2 ESR1 H3C11 EPHB6 TSPAN9 PKIB HSPA12B METTL24 TBX1 SPTSSB KCNC1 CLVS1 SLC35F1 ULBP2 COL27A1 DLGAP4 PTGER2 RAPGEF4 HS3ST3B1 CPNE9 NAT16 ATP8A2 TRIM67 CAMTA1 EBF4 SYT15 EMILIN2 GJC3 MRGPRG STMN2 UCP1 LBX1 CEACAM21 NIM1K SLC12A5 CLMP KIF7 PDZD4 TRANK1 CCDC3 TMOD1 GNAL ZIC5 LRRC56 PRKD1 CHRNA4 DCLK1 NKAIN1 SOX21 SYT7 TAC4 MYO10 IGFBP5 IL17REL MYT1 PRRT4 INSYN2A SOX17 KLK10 HEY2 SPRR2G NDNF NTN3 GFI1 MUC3A IQSEC2 CHRNA7 VCAN MMP9 URAD ECEL1 PRSS27 GDNF RASGRF1 LFNG ARHGEF40 MAD2L2 PLCH2 H4C13 ERBB4 SSBP3 SOBP EXOC7 ADAP2 INSYN1 CELF5 RASGRF2 JPH3 SNAP91 DRGX PTK7 SCRT1 SPTBN4 ST3GAL1 OTP CASKIN1 SLC1A2 STUM SHANK1 AAMDC SV2C RXRB ESR2 CRHBP SMPD3 INA NRROS MCF2L NATD1 GRIK4 KCNQ4 NMNAT2 CDC37 CAMK2B WFDC2 ANO9 LMO2 HNF4G EYA4 PRR18 SMARCD3 FSTL4 ALK IGFBP7 PRKCG DRAXIN NCAM1 CCDC39 SRPK3 FZD8 ARHGEF4 DLK2 HOXD12 SCNN1B HAND1 ARHGDIG FOXE3 NKX2-3 GSG1L AVPR1A PPP1R1A ANK1 DGKG COLEC12 GABBR2 CYP26C1 ZNF503 RBM20 TBX2 ABHD16B CRTAC1 SLC6A3 UNC5A METAP1D FSTL3 STMN3 PLAGL1 EPB41L1 PROX1 SYT13 RHBDL3 SPINT1 PCDH8 VGF DENND2A FAM20A RIPOR2 AKAP6 PIANP VASH1 DAPK1 KCNA7 ZNF521 HECW1 OTX1 FXYD1 A4GALT CCK SHD EPHX3 ITGB2 NT5C1A MAMDC2 LRP1B STK3 TUBA8 GPR137B EFNA2 WFDC1 CRMP1 TMEM59L ADAMTS12 NPR1 NANOS3 SLC44A5 SLC30A10 LIMS2 SUSD5 CHRND CNTFR PCSK6 PROK2 SEMA5B AMER3 EFS CXXC5 GRIN2C FCRL3 TLX3 MKX SLC16A8 PPP2R2C GNAS ASCL2 WNT6 KIAA1614 TMEM221 ARHGEF7 KCNJ6 ALOX15 ADAM23 FAM174B MIXL1 TMEM163 NR0B1 GRID2IP CAMKV HBA1 TSNARE1 KANK4 MAPK8IP2 OLIG1 SERTM1 CRHR2 KCNMB4 ACSL6 ATP12A TMPRSS2 MSX1 RFX6 FRMD4B TTF1 KCNJ4 SHC2 TLCD3B C2CD4C CFAP90 MZF1 PVALB MNX1 NFATC1 NNMT IGF2
Column: elife-51373-supp1.xlsx-EZH2_targets_shPHF19-List_of_2084_genes_marked_by_EZH2_ChIPseq_after_PHF19_KD_shPHF19

Genes (34): NTNG2 FSTL4 FAM120B BEGAIN CBX8 CBX4 FOXI3 GRHL2 FOXL2NB CCND2 PAX2 ATF3 FLRT2 DLL1 INHBB SOX2 PRDM12 NOTUM BCL11A PAX7 FOXB1 EMX1 FOXL2 IGF2BP3 PTPRN2 SLC7A2 RHBDL3 FOXC1 PCDH1 DUSP4 MDGA2 EFNA3 TBX1 PAX5
Column: elife-51373-supp1.xlsx-SUZ12_targets_shCTR-List_of_41_genes_marked_by_SUZ12_ChIPseq_in_control_conditions_shCTR

Genes (473): PDE8B ALOX5 KIF1A CUX2 TMEM181 MECOM KCTD16 BMP4 TRIM67 SLC1A3 STUM FGF8 LRRC26 LMO1 CNPY1 RSPO3 ABO LHX3 SEMA5B GALR2 LBX1 JSRP1 CHRD CNR1 THBS4 TMEM151B DOC2B HAPLN2 TUBB2B PRDM12 GSC DLGAP4 FOXF2 LRP4 CLDN7 KCNJ4 PAX2 PPARGC1A FOXC1 BMP6 CAMK2B SLC35D3 RTN4RL2 COMP IKZF3 KCNN1 ALX4 BEGAIN CPZ BLACAT1 GRIN1 SOX21 EMILIN2 NPTX2 EYA4 PRR35 PIP5K1B SYK GBX1 CDK6 RASGEF1B PYGL EGR4 DUSP15 CRTAC1 ZFHX4 SATB1 IGDCC3 LEF1 LMX1B SCUBE2 GDF7 COL9A3 CXXC5 CCDC177 GRID1 DGKI ADGRA1 ISM1 HUNK SLC30A3 LPL AHRR RPRML ROBO3 SLC9A3 FGF9 DNAJC22 PDGFA EPHA8 TMEM59L FSCN2 LINC02210-CRHR1 ALK DLGAP3 CACNA1B MAP6 CTTNBP2 LHX6 ESR1 PVALB EGLN3 MMP25 RORA FOXI3 ESRP1 ECE2 IGF2BP3 NFATC1 UNC5A SHC3 CBX8 RSPO1 APCDD1 NKAIN1 CCNP STMN3 NKX1-2 VGLL2 CNTFR LINGO3 SVEP1 MYOCD APC2 ARID3C GJB6 FOXQ1 HRK EMX1 PLCL1 IRX3 ZNF423 SLC40A1 C11orf96 TSPEAR SOX5 WNT7A MDGA2 KCNK12 HTRA3 IRX5 TMEM121B WNT1 PCSK9 NEUROG1 BCL11A CRABP1 LRP2 PTPRU OVOL2 ST14 CABP7 DPYSL5 HES3 NPAS3 DUSP4 GNG2 FXYD6-FXYD2 PHF24 PHACTR1 COL2A1 PTPRN2 CYP26B1 TCHH RASGRP2 NEFL GNA14 SOX7 TMPRSS2 GJC3 TNXB BMP7 SCRT1 KLF15 ISLR2 CMPK2 OVOL1 EBF1 KANK3 HTR6 GRIK5 ARX SNTB1 IGFBP3 ONECUT3 NOTUM EDARADD NTNG2 NRCAM LAD1 FNDC1 SP8 ABHD12B SLC15A1 ALKAL1 BARHL1 FGF18 ICOSLG GATA5 CHRNB2 NPR1 PRKG1 ARHGEF7 KLK10 PLXNC1 FOXF1 TIPE3 GLI4 WRAP73 SLC26A1 SLC45A2 FLRT2 ANO1 CABP1 CHD5 ILDR2 TMOD1 CHST8 PPP2R2C PHF21B GRM8 INA ZACN CBX4 SDK2 RARB CCND2 FGF3 SHH CHRNA3 TINCR TM6SF1 SYT6 SNCAIP CFAP73 AARS2 GRM4 COL5A3 CTXND1 EFNA3 FLT4 IDUA PGBD5 SLC35F1 CCDC85A GJD2 NPNT CRYBA2 PSD2 GDNF PGR SLC6A4 SHC2 TBX1 VENTX MIXL1 PLXNA4 FAM20A RTN4RL1 GRIN2C PKNOX2 SNAPC2 LTK ADAMTS7 CADM3 MSX1 PROK2 GNAL COL19A1 FOXB2 TTLL9 IRF8 CATSPERZ MAPK4 EGR3 FBXL16 SLC26A5 CBFA2T3 HIC1 KLHL35 COL4A1 SV2C EBF3 RGS6 ATP6V1C2 HYDIN KIF26A ABR HS3ST6 PAX7 FXYD6 FAM174B NSG1 MNX1 ADRA1A TDRD10 DNER C3orf70 LBH PDE4DIP ANO2 PTH1R TP73 HS6ST3 SLC7A10 FZD8 SCARF2 DLX3 CDH22 SAMD11 AGAP2 LHX5 RET GNAO1 CFAP77 MARVELD3 PELI2 ZBTB7C CACNA2D1 DHH NDRG4 GCGR RTN1 ACHE TJP1 BSX LDLRAD4 GABBR2 BARX1 FOXL2 IGF2BP1 CRHR1 TC2N NR3C2 KCNS2 ZNF469 ACOXL CDK5R2 SYT2 RUNX1T1 RFX4 ZDHHC22 TTC9B LHX4 LYPD1 GLI3 PRUNE2 C2CD4B FOXL2NB VWA5B2 NBPF9 RHBDL3 SLC1A2 ADAMTS8 INHBB PSD HAP1 KCNH3 PAX5 NUBPL MKX FAM120B WDR86 SOX18 HCN4 LHX2 ENTREP2 BHLHE41 WNT6 NAT16 RAP1GAP SSTR2 NPTX1 EPOP EFNA2 C2CD4C FIBCD1 SHE RDH8 KCNQ2 NGFR KANK4 SLC16A8 TESC WTIP EMX2 MYO5B CACNA2D3 COL15A1 IHH MACROD1 GUCY1A2 FGFR2 FDXR CAMK2N2 NEUROG2 SLC7A2 MSI1 COL4A2 NBPF20 PRDM6 PLCXD3 ADCYAP1 GGTA1 MAD2L2 IKZF1 ZFPM1 SRD5A2 TMEM178B MAEL LINGO1 WNT9B SLC8A3 AKAP6 UNC5B OPRD1 LGR5 CYS1 BCL11B FBN3 KCNK13 PCDH1 CACNA1G KCNQ3 SLC30A2 SOX2 INS-IGF2 NKX2-2 KCTD1 SRP68 GFI1 RIPOR2 GRHL2 NOTO FEV THPO IGF2 HR OLIG1 EN2 ONECUT2 TGFBR3L FGFR3 KCNK4 SULF2 TRIB2 ABLIM2 ZBTB16 FEZF2 FOXP2 DRAXIN RNF39 AMH INSYN1 C19orf25 IL20RA NIM1K NPAS1 BICDL2 FOXA2 SLC43A1 DRC5 AMN ATF3 HAND1 FAM131B SKOR1 FOXB1 CCK DLL1 FSTL4 NEUROD2 MAFA
Column: elife-51373-supp1.xlsx-SUZ12_targets_shPHF19-List_of_567_genes_marked_by_SUZ12_ChIPseq_iafter_PHF19_KD_shPHF19

Genes (1682): FAM120B ACOXL FSTL1 RTN4RL1 NKAIN3 HECW1 NGFR FBXL16 HECTD1 AMN EXOC6 ADAMTS19 RASAL3 IGFL4 EXOC3L2 SLC35F3 CLDN10 TLX3 THUMPD2 PIK3R1 SHC4 SCRT2 PCDHA13 JAKMIP3 PCDH1 PTGER4 PTPRN2 SKOR1 TBCEL SPRR2G CPA6 NEUROG3 ZNF175 KANK3 AARS2 TC2N IL7 SCUBE1 GATA4 GRM8 MAD2L2 SPATA18 RYR1 LRP2 TGS1 NBEA FLT3 POGLUT3 PAX5 PDE4DIP CDH13 CPAMD8 DOCK2 SPEF2 FAM47E-STBD1 ESR1 SLC38A1 DNAH11 C6 OLIG1 GARNL3 WDR36 SHC3 YAP1 FGF9 CARNMT1 BAMBI ABR LAMA3 MED13L GSG1L ARHGEF3 TTN KSR2 NOTUM C11orf96 FSCN2 LMF1 SLK LCE6A SPNS2 KANSL1 SH3TC2 ARHGAP26 SH3RF2 ABCC5 LEF1 PGR EMX2 SOX8 FMN1 SOX5 SESTD1 PANK1 LRRC8D SLC25A21 HRK PLCE1 KCNJ15 NUMB NRP2 PRKCA EFNA3 MAP4K5 OSBPL6 NBPF20 PRR5L DUOXA2 GFRA2 LINGO1 STK3 NEO1 CUBN ATXN1 VRK1 VIT DPYSL4 GPM6B BMP7 TTLL9 WNT3A NRG2 PTCHD1 RNF8 KLHL14 SNTB1 CASR JMJD1C MC5R PCDHA7 FST AGAP2 LYPD1 NTNG2 TAOK3 POU4F3 ADGRA1 IL15 LTBP1 FLT4 SEMA6A ASIC4 PLCXD3 KCNJ4 MRPS28 CTXND1 PGBD5 ANK3 OVOL1 MAP6 ALKAL1 BEND6 APC2 EFCAB5 ATXN7L1 MNX1 DTX1 RPF1 NPL SLC26A4 KLK10 NCOA5 ARL15 DLG3 ITGB8 ADAM22 MYO1B DNAJC22 RNF39 ITIH5 COMMD1 NFASC CELF5 TPK1 ZNF277 DBX1 MS4A3 NCALD JARID2 PSD WNT11 CSGALNACT1 GATA3 LIN7A NPNT CD38 SIPA1L1 LMX1B NPHS2 GATA5 DIAPH1 GPR149 PLXND1 FGF8 MARVELD3 DACT1 DAAM1 SMIM35 SETD7 TRPM3 ORC5 RIMS1 SMOC1 KIAA1614 COL9A3 MEGF10 SRP68 KCNQ1 PKIA DOCK10 SOX7 PHACTR1 FSTL4 SAMD11 FHOD3 IGFBP2 MAP7 DOCK1 PAX6 ZFR ANKRD34C BACH2 FAM81A MCTP1 FLRT2 PPP3R1 TPM3 PSME3IP1 LRRC10B CRPPA MYRFL SP4 CCDC85A DUOXA1 DIP2B SLC8A3 SLC6A4 PTPRM GDF7 PTPRU CFAP300 THRB ACACB KIAA0825 DNAH5 GJA1 SUGCT GAS1 DLG1 LGR5 PRKAA1 CRABP1 DCAF10 ROR1 SLC35F4 SSTR2 FKTN BARX1 PTPRR MED27 NTSR1 HMX1 RNF43 NPTX1 FMO5 PDZD2 ARID5B PAX2 OLIG2 MME DRC5 GREB1L DPF1 TMEM179 DUSP4 B4GALT6 AFTPH CPED1 CABP7 DUSP26 MAPK4 GRIN3A MEGF9 NR5A2 SCHIP1 EPHA8 COMMD3-BMI1 DTNA PLAGL1 BMPR1B RAB3C RIPOR2 PGM5 MAML2 BTAF1 SYT6 TUBA8 LY75-CD302 SLC35G1 HEY1 FAXC MMP16 CFAP43 CDK6 ZNF704 ALK LKAAEAR1 APBB2 LCP2 NKX1-2 INA ARNT GRIK1 CITED1 ZNF423 SP8 ANO6 ARMH4 PPM1E NEUROD4 WDR86 ARHGEF7 RAB6D CECR2 ARID4A METAP1D LMO1 SLC10A7 ZIC5 HOATZ CFAP65 MAML3 IQCJ-SCHIP1 INHBA GABBR2 SDK2 GPHN TSHZ1 ST3GAL1 RALY CHRNA4 KCNN1 FRYL BCL2 GHR UCHL5 DNAI1 ADARB2 TEKT3 SRCIN1 NR3C2 CSGALNACT2 TNFSF8 SOX18 ANKRD42 EBF3 FXYD6-FXYD2 SGK3 HMCN1 IL12RB2 MAP3K21 OR8B12 TRIM9 IDUA CA4 WNT8B FGFR2 FAM20A STK33 CYP26B1 PAMR1 GNAS CDX2 PRORP GAB1 DNAJC25-GNG10 CHRNA7 RNLS PRDM12 COCH LPAR1 INHBB AMPH PRKCQ CADPS MDH1 EXT1 SLC9A9 LTK JAK1 NAT16 MAPKAP1 ITK AXIN2 AKAP13 ZCCHC7 ARHGEF12 DENND2A KCNK1 DNAH8 CTNNA3 WNT9B STUM DGKI BHLHE40 OVCH2 CEP112 CACNA1C FNDC1 EMX1 RFX6 CCKBR GOLIM4 RGS7BP SLC44A1 HECW2 OSTF1 MAEL NALF2 TP73 SMYD3 SMC6 PTGER3 ADAMTS16 NEUROD2 JPH1 HBM NKX2-2 IL20RA COL2A1 CPVL IL20RB STAT4 FYB1 SLC6A1 THBS4 DNTT SAMD12 AMER2 MAL2 RPH3A MAN1A1 PDE11A DGKG GSPT2 ST6GALNAC5 ARPIN-AP3S2 SLX4IP RELN DMBT1 TMEM178A NBPF10 HOMER1 ATXN7 SIM2 OXR1 OTUD7A ZACN DOC2B WNT16 FGF12 DTNB UNC5A DBX2 ATP6V1C2 POU3F2 TDRD10 PAX4 SGPL1 METTL3 MTMR2 PDE2A CAMTA1 ARX CCND2 CCK IQUB MYLK BTG4 MEIS3 DSCAML1 CRLF1 FOXP1 GJB6 PCDHA1 SLC8A2 HAPLN2 APBA1 SYK MYO18B NUBPL TSHZ2 MAN2A1 HGF MPP7 PCSK1 PCDHA9 INSYN2A RECK PIP5K1B SSBP2 BTBD9 VAX1 PRR18 TRPM6 CAV1 IGFBP3 SLC30A2 KCTD1 FOXQ1 LNX1 HIC1 IGFBP5 INSRR UGT3A1 AOPEP RUSC2 C2CD4A TNIK RFLNA DSCC1 TBX1 IGF2BP1 TMTC2 PCBP3 BABAM2 SACK1B PREP S1PR1 INVS ABCG1 HAND1 ZCCHC18 C19orf25 CFDP1 SOWAHB PPARGC1A COL8A1 LBH GOLPH3 ELL2 STMN3 OVOL2 EGLN3 OXGR1 FREM3 PDGFA STXBP5L SYT14 LRRN4 ARMH3 BLMH DROSHA INS-IGF2 KLHL3 FRMD6 PRKAB2 ST6GALNAC3 RARB RFX4 TAFA4 WFDC1 SIL1 KCNS2 PRKG2 LHX2 HABP2 EGR3 SAMD4A CNTN1 ESRRG ARHGEF26 RAD21 SLC2A12 RXRB MKLN1 KLF15 ZDHHC17 LRRC28 ACKR3 STXBP4 EML6 MTUS2 XKR4 OPRD1 SOX2 SYNE1 CLIC5 PANK4 QPCT OLIG3 TAF4B RHOBTB1 APP DSP SLC39A11 LRMDA TNFRSF19 ACACA MET PLXNC1 GRIP1 ATL1 SMTNL2 IKZF3 SIGIRR HELT CHD1L ANO4 SLC7A8 CACNA1A IQGAP2 KIAA1328 ALX4 KCNJ6 ATP13A5 BEND4 HTR4 KCNK2 LELP1 HAPLN1 F13A1 PTPRZ1 CALY ERMP1 POU4F1 BASP1 RBFOX3 ADCYAP1R1 SERTM1 NMNAT2 SHISA7 PIK3CD ERFE TRIM71 SH2D3C SMIM13 RICTOR TMC1 KCNA2 CLDN5 DSC2 CHST1 DTX4 MIA3 HSPA12B THADA RAI14 NAV3 JPH3 LIPG SOX14 DLC1 PLAAT5 SKOR2 IPMK SPRR2D KAT6B FAM217B GCLC PRKCH PRDM6 MARK1 MAST4 ESRRB TFDP2 BMP2 FBXL17 DUSP8 CRADD SYT1 CHD6 EFEMP1 REEP1 ANO1 ARK2C PCDHA3 CACNA1E STX3 LDLRAD4 CLTC BUB3 PGM1 SCRT1 SGIP1 GLP1R PLAC9 CHL1 MBNL3 FMOD PLXNA4 CHST8 PDZD4 LEKR1 ZBTB16 LMO7 TRIM67 ITGBL1 H3C11 NKAIN2 CELF2 AMER3 IRX3 FGFR3 CYP24A1 TBC1D1 VRK2 CAMK2B CHD5 DENND5B HDAC9 CEBPA ONECUT3 MDFIC MROH9 AGXT2 PDE7A HTRA3 CCDC177 GAREM1 DHX57 PPP2R2C PTGR3 TLR2 SLC25A53 RABGAP1L ILDR2 TOPORS CATSPERZ TMEM200A TRIO C1QTNF7 NTN4 NRN1 RNF128 GNAQ NNMT SWT1 PDE1B ZNF503 PLCH2 ASAP1 NPR1 CAMK4 ENTREP2 GSC HEY2 BMPER DLX1 TNXB FAM184B ABLIM1 SGCZ IFI16 ADRA1A GLRA1 THSD4 DDHD1 CHRNA3 CXCR4 DRAXIN MACROD1 WDR41 STMN2 GFI1 UACA VENTX MXI1 CDC42EP5 DUOX2 CAMK2D CADM1 LRRK2 NAV2 BCAS3 LHX5 ZBTB7C VCAN BCL11A NKAIN1 ZNF507 MYB NIPAL2 MAN1C1 MAT2B NOX5 NPW KIF5C FOXL2 ACHE HUNK ADAMTS8 HCN4 RTN1 UNCX CHRM4 DHH FKBP5 CTNND2 TRIM31 VCF2 SAMD3 IFTAP KCNK10 BPNT2 KL GSX2 WNT6 TMEM59L PPP1R9A VEPH1 EFNA5 ADAMTS9 TLX1 FXYD6 GSDMC TMOD1 VSX1 NEUROG2 ATP2C2 PEX5L STK39 EPB41L4B CBX4 ITFG1 ABCA13 RAI2 CACNG4 ENTREP1 PRDM13 FBXO38 EFHD1 GJD2 ANTXR1 GNG2 CR2 SYTL2 NTRK1 ID4 ABHD12B APLP2 PHTF2 KCNA7 TRPS1 VSNL1 FRY GIMAP7 MSRB3 CPEB3 GRIK5 NOTO NIPSNAP3B KCNAB1 TIPE3 CARMIL1 SV2B TMPRSS2 ECPAS WTIP PKNOX2 MIA2 ESPN TBL1XR1 SCG3 OPRL1 ABHD17B BMI1 NNT NRCAM MYO5A ZNF469 SLC35F1 SLC8A1 SLC32A1 DOCK4 DCLK1 PIK3CA CEACAM21 HES3 PNPLA5 GTF2E2 HYLS1 COL5A3 CNTN5 EXOC6B LHX6 C2CD4C RXFP3 EGLN1 TNPO3 YPEL4 LPL JSRP1 CDK5R2 NSMAF SLC16A8 PDZRN4 TMEM181 TMEM229A STRIP2 GADL1 FBN2 PCSK9 PHYHIPL LBX1 FOXF2 PLXNA2 DENND1A LDAH DDR2 SORBS1 CNIH3 PROM1 KANK4 PALM2AKAP2 SEZ6L TBC1D12 PRKD1 CXXC5 OR4D1 COMP ZEB2 LYPD6B DLL1 CABP1 FLI1 WRAP73 CD1D VPS13D KLF12 TCHH ERBIN SOX3 CLPB XKR7 FOXI3 PDE3A CRIM1 HMCN2 B3GNT7 TMEM255A IMMP2L CRHR1 HMX3 SCARF2 ALKAL2 KCNK12 IGF2 DYNC1I1 LIFR CACNG2 CACNA2D3 FOXN2 LPP SLC1A3 EPB41L4A GLRB CIITA TENM2 TRIB2 STAU2 SLAMF6 SDK1 DPF3 SLC9A3 L1CAM PAPPA2 FZD8 SIDT1 CACNA2D1 TTC23L PYGM TAFA2 PCDHA6 KCNK13 SRD5A2 WNT5A AMZ1 SLC16A12 N4BP1 VWA2 RBKS TARS1 CBX8 ZNF365 KCNIP1 PCDHA11 ZKSCAN8 FBXO4 PIANP SLC25A48 DSG2 CDH23 TPGS2 AAMDC STRN SFRP5 FRMD4A SPIRE1 FRMD4B TBC1D31 RANBP17 FAM47E CDKAL1 LCOR APCDD1 SSH2 PVALB PCDHA8 CHMP4C ADAMTS20 PRRG4 DDAH1 HYDIN RIMS2 VWA5B2 CYP26A1 GPR153 FDXR SLC30A8 CMPK2 TNR GNE ULBP2 LAD1 SEMA5A ZNF519 GJB2 MAMDC2 MAFA CENPF PKIB NRIP1 RUNX2 SPON1 RGMA CEMIP2 AIG1 COL19A1 ADAMTS12 FCHSD2 PBX1 TRMT5 C5orf63 ZFHX4 CDH12 SYNDIG1L EFNB2 FOXP2 MROH2B AIM2 NREP ARHGAP42 TMEM170B GALNT9 BARHL1 IHH KCNK4 ADCY8 MCC SCTR SLC6A20 PAH ISM1 ZBTB41 GRIK2 ANKS1B ZNF827 TINCR CRTAC1 FOXC1 INPP4B EN2 IGFL3 FAM131B IRAG2 CADPS2 FGF18 CACNA1H SLC26A1 CHGB DNER HOXD8 AKAP6 WDR20 CNR1 GBX1 SYT2 EVA1A PCDHA2 WSCD2 SLC26A3 SLC18A1 SCNN1G SULF2 PPP2R2B FGF20 CNPY1 BAALC XKR6 PPFIA1 TDRD7 ST7 KCTD16 SHTN1 EBF2 RTN4RL2 HES5 CDK14 FMN2 KIF1A MED12L INSYN1 BLACAT1 TRPC4 FCRL3 PSD2 DUT VAV3 GCGR MUC5AC HPSE2 MLIP SART3 MIPOL1 HS3ST6 FUT8 IRF8 CEP120 HERPUD2 SLC15A1 SLC2A13 RSF1 OXCT1 ISLR2 ARID3C TPP2 MAP2K4 TLN2 GYG1 PCDH8 FGF14 CD5L ITGA2 NCKAP5 S100A10 TLX2 MSANTD3-TMEFF1 ELMOD1 TLE4 ME3 OR6X1 SHISA8 REV3L WDR19 PCSK5 SLC44A5 SPTLC3 METTL24 C9 PDLIM5 PKHD1L1 PRLR NFATC1 KDM7A CALD1 CSNK2A1 LIMCH1 GDA HOXD13 SLC45A2 DLGAP4 FOXB1 DNAJC5B SLC26A5 FARS2 MKX CFAP54 NEFL PRDM1 CDH20 CCDC112 PYGL HS6ST3 GRIN2C TM6SF1 SV2C NDRG4 IKZF1 CCNP ATF3 ADGRE1 ARB2A CALCR DRGX TCF4 SHE CPLANE1 KLK4 C1orf87 FAM110C FAM13A ZSWIM6 FOXL2NB DLX3 ATF7 MYH11 CRY1 ARHGAP5 RNF169 SYNJ1 SYNE2 PTH2 PLA2G7 HLA-DQB1 H4C13 COL15A1 CCDC192 SULT4A1 IQSEC2 SEMA6C FNBP1 LINGO3 FGF3 PTPN5 APCS NEUROG1 EGFR TMOD2 MS4A15 PARD3 RUNX1T1 MACIR IGSF11 WNT7A PAK1 SMARCE1 RUNX1 SPATA16 PSMA1 SLC40A1 PRR16 RAB27A NLGN1 CEP290 LHX9 PARM1 KRT77 PCLO PBX3 TTBK2 SLC24A2 NOL4 AHR TRH PAIP1 DUOX1 CRYBA2 BAZ1A IRX5 SLFN12L MYL12B ETS1 BRWD1 LGR6 C2CD4B MECOM FGD6 PCDHA5 IL1RAP TMEM233 DLGAP3 ELMO1 SLC30A3 APBB1IP SLC7A2 SLC35D3 GLI3 PRRX1 SDR16C5 RORB KCNMB2 RAG2 KIF26A KCND3 ADCY2 THPO PTPN21 RAB37 TNFRSF11B FERMT2 TIPARP ATG2B IQCJ HR ERG RFTN1 ANO2 PAX3 TXNDC16 C8orf44-SGK3 GNAL BSX SLC4A8 TRAPPC9 MEIS2 VGLL2 SKAP2 JAM3 DMRT3 TTC9B CTDSPL GUCY1A2 CADM3 PPP1R13L EBF1 FRMPD1 CLVS1 OPCML CDH22 USP30 CXCL14 TDP1 EYA4 PRIMA1 COG5 GTF2A1 TRIM36 TPD52 TMEM232 TSLP CAV2 DISC1 BCAT1 BNC2 LMBRD2 KCNH1 COLEC10 TMEM123 LHX4 INSM1 IFT80 CORIN PRUNE2 CHST9 GRM4 FAM174B SLC12A5 SEMA5B EGFL6 CPZ CBX2 GRIN2B RGL1 CDK13 ACADL SLC7A14 SND1 PROK2 FRMD3 GNA14 UNC13A SNCAIP CDH18 RAP1GAP TIMM23B MMP24 ADAMTSL3 ANKS1A TMEM151B FOXN4 ZBTB10 RASGRP2 CORO2B PGCKA1 CHRD GALR2 PCDHA10 RBMS1 PTPRB GMDS SCAF4 RGS6 KCNQ3 TUBB2B IL17REL UNC13B F5 RSPO3 ROBO3 ZMYND11 GPATCH2L CYP19A1 MNAT1 COL11A2 EPHB3 ASCL4 EZH2 EIF4A2 SLC7A10 AP1M2 ITGA1 DICER1 SCNN1B AMH MPZL1 PROKR2 PRKG1 OR1N2 C1orf21 RIC3 KLHL32 CACNA1B GLI4 CYRIB DNAJC25 FOXA2 WDR70 COX10 PROX1 L3MBTL4 HMGA2 ABHD3 TSPOAP1 ANKIB1 HTR1B NEDD1 TTLL5 PKP4 FBXO39 CCNK ALOX5 DCBLD1 PDE8B NPTX2 LRRC4B MMP25 ATP2B2 URAD SKP2 CCDC50 HPGD FBXO34 SGMS1 FAM162B IL17D RGS17 ST14 RASGRF2 RASGRF1 MYO5B REL RNF130 C7 KCNQ5 PHF20L1 LRCH3 TMEM74B SLC1A2 HMG20A FAM168A PAPPA PTPDC1 RBP4 CACNB4 LYST KCNQ2 ARNT2 SCGB3A1 STMND1 PAG1 PRR35 USP25 EPHX3 RAD21L1 CPEB4 ZNF831 SLFN11 BICDL2 POU6F2 C11orf97 CREB5 TASOR2 NDUFAF5 MERTK ZFPM2 KIF21A BCL9 ABO BEGAIN IGF2BP3 LINC02210-CRHR1 STRBP PDE4D FOXB2 RORA DLGAP1 HAS2 CNTN2 RAD51B PTH1R CRHR2 PELI2 COL4A2 MPPED1 LHX3 ATAD2B MDGA2 RSPO1 ENAH CDK17 USH2A SPOCK2 SLC39A8 LHFPL3 ACBD6 NUDT21 OGFR DUSP15 RBBP8 PRSS23 P4HA3 DPYSL5 MAPRE2 DEFB123 BHLHE41 LCLAT1 SVEP1 TCHHL1 ATE1 ONECUT2 BMP4 HHAT NSUN2 PHF21B TEX14 OTOP3 KCNMA1 RCSD1 ANO9 NPR3 PCDHA4 TTLL11 ICOSLG SPOCK1 TAF2 CD1A SHISAL2B FGR GNAO1 OSMR AASS ULK4 PTHLH TRIM24 RPAP3 SOX21 GJC3 GALNT10 CTTNBP2 MARCKS TPH2 PPM1L PDE1C RASGEF1B C3orf70 TSC22D2 NBPF8 DST IFT81 BMP6 LCORL GARIN2 OTP SNAP91 ARHGAP20 TTC6 SHH FAM3C KCNN3 HSF2 REEP5 RNF111 NCOA7 NIN FER1L6 GXYLT2 SYPL2 PLEKHA8 CFAP77 LGR4 FBN3 HTR7 PDGFRA PCDHA12 PTK2 PROC C1QTNF2 COL4A1 TJP1 PUS3 NEK7 ADCYAP1 GRHL2 TMEM178B VPS13B ZBTB1 ZNF804B ARHGAP9 GRID1 NRXN2 ELOVL2 OTUD7B TNFSF15 WNT1 NLN SLC25A26 FEZF2 FEV CAPSL NKX2-3 HERC1 CUX2 HERC4 MSX1 ZNF622 GDNF NBPF9 CTNNA1 C2CD3 RAX CBFA2T3 KCNJ2 EMILIN2 ESRP1 CCDC149 SELENOV TMEFF1 TSPEAR PTCHD4 MINAR1 NKX3-2 RHBDL3 RASA2 RIPK4 TPBGL MAGI2 OGFRL1 ADAMTS6 SATB1 BCL11B MSX2 NSG1 LRP4 ZNF521 FAM91A1 RYR3 SPATA31F3 IGFBP7 NPAS3 TOX3 GGTA1 POC1B LRGUK FAM13C HMX2 CYP4F22 BNC1 MIER3 JAZF1 WDR35 MSI1 ASB4 HCK RDH8 ADGRA2 FCRL4 NIPBL ADTRP NPAS1 CAMKMT PAX7
Column: elife-51373-supp1.xlsx-MTF2_targets_shCTR-List_of_2011_genes_marked_by_MTF2_ChIPseq_in_control_conditions_shCTR

Paper: PMC7064337 (part 2 of 3)
